Paper: PMC7879256
Gene lists read by software from the paper's tables and supplementary files (Rummagene). Names were converted to human gene symbols, whatever the organism studied; row order is not kept.

Column: v1.xml--Antibody
Genes (8): DNAJB6, FMR1, GPX1, MAGEB2, MORC1, PIWIL4, TCF3, TSPAN33
